Gene lists read by software from the paper's tables and supplementary files (Rummagene). Names were converted to human gene symbols, whatever the organism studied; row order is not kept.

Genes (41): A2ML1, ABCA10, ARG1, ARMC6, BLMH, CHD3, COL12A1, CRYZ, CSTB, DHRS7B, DNAH2, DTYMK, ESRP2, EXOC5, FAM32A, GSDMA, HAL, ITGB8, KNL1, KPRP, LEO1, MED24, MED31, MMP2, NDUFB9, NIPSNAP1, NNMT, NUCB1, PFDN1, PIDD1, PNPLA6, RNF220, RPL11, SPRR3, SUPV3L1, SYPL1, TBCA, TIMP2, TMEM14C, TSPYL1, ZFYVE27
Column: JCB_201907058_TableS1.xlsx-Sheet1-Unnamed_1
Caption: (MS, Fig. 1 B). We identified 42 interacting proteins significantly enriched in SS-MMP2-SBP-eGFP IPs (**Table S1**)  lists protein candidates potentially involved in the trafficking of MMP2, found by MS  Click here for additional data file

Paper: PMC7401813
